Paper: PMC11776047
Source: Rummagene, which extracts columns of genes from supplementary tables. Genes are given as human symbols even where the study used another organism, and not in the table's order.

Column: ci4c01668.nxml-Table_1-Target
Genes (6): BACE1, MCL1, PTPN1, MAPK8, CDK2, TYK2
